Gene lists read by software from the paper's tables and supplementary files (Rummagene). Names were converted to human gene symbols, whatever the organism studied; row order is not kept.

Genes (9): OR51L1, ARL14, MVB12B, OR52A1, MMP26, ATP2B4, HBE1, HBB, ABO
Column: AHG-89-178-s001.xlsx-Instruments_HDL_SM-GENE; AHG-89-178-s001.xlsx-Instruments_LDL_SM-GENE; AHG-89-178-s001.xlsx-Instruments_TC_SM-GENE; AHG-89-178-s001.xlsx-Instruments_TG_SM-GENE

Paper: PMC12152522
